Paper: PMC11497727
Gene lists read by software from the paper's tables and supplementary files (Rummagene). Names were converted to human gene symbols, whatever the organism studied; row order is not kept.

Column: ALZ-20-5973.nxml-TABLE_2-Nearest_gene
Genes (30): MS4A6A, RBM43, RBFOX1, SPATC1, PICALM, CR1, ANK3, ACE, SLC24A4, PILRB, ABCA7, BIN1, GABRB2, NCK2, TRIB1, ADAM10, APOE, ZNF652, HBEGF, ANO3, USP6NL, CD33, SORL1, CASS4, CD2AP, SEMA4D, FERMT2, EPHA1, CLU, SREBF1

Column: ALZ-20-5973.nxml-TABLE_3-Nearest_gene
Genes (20): AJAP1, SCARB1, RASGRP1, DOK5, SPRY2, TRPC6, TMEM106B, FOXA2, ZNF236, GIP, APOE, SEMA6D, PHACTR3, PSMA3, GALNT18, ERBB4, PRKCE, SPATA13, WAC, GBP1

Column: ALZ-20-5973.nxml-TABLE_4-Nearest_gene
Genes (18): DEGS2, BIN1, PMFBP1, SNX18, ACE, BCAM, DDI1, MS4A6A, DAW1, EPB41L4A, DUSP6, ARHGEF10, ADGRL3, CHD6, MAPK9, CD2AP, PICALM, CR1

Column: ALZ-20-5973.nxml-TABLE_5-Nearest_gene
Genes (20): DNAH8, SLC18A1, NXPH1, TOMM40, RYK, FBLN1, RPS6KA2, OSBPL9, RBMS2, CRBN, CGREF1, ITSN2, CMTM7, MARCHF10, BRINP2, ZNF675, PCDH7, CAGE1, GRK3, MGMT

Column: ALZ-20-5973-s004.xlsx-Table_S2_ACD-European-Unnamed_1
Genes (61): ABCA7, ANO3, INPP5D, FERMT2, SNTG2, FMNL1, CR1, SPATC1, SREBF1, TAFA2, KCNK13, CRHR1, PICALM, RASGEF1C, CCZ1, ZNF652, HBEGF, ADAMTS1, PDE9A, SORL1, CD2AP, DNAJC6, SLC8A3, ENDOU, CLU, ANK3, PTPRD, APH1B, MS4A6A, MGMT, RBFOX1, HIVEP3, TMPRSS11A, KIRREL3, AHCYL2, SLC24A4, GNA12, CCDC122, CD86, GABRB2, RBM43, SEMA4D, KCNB2, MPP7, AGBL2, RHPN1, MYO16, TRIB1, NCK2, BIN1, MCF2L, USP6NL, ADAM10, PILRB, KCNMB2, ABCA1, ACE, CASS4, APOE, CDH18, CD33

Column: ALZ-20-5973-s004.xlsx-Table_S3_VaD-European-Unnamed_1
Genes (17): SPRY2, APOE, GALNT18, FOXA2, TMEM106B, PRDM5, GBP1, PRKCE, WAC, SEMA6D, ERBB4, PHACTR3, RASGRP1, TRPC6, SCARB1, GIP, PSMA3

Column: ALZ-20-5973-s004.xlsx-Table_S4_ACD-Cross-Ancestry-Unnamed_1
Genes (190): SMARCC1, OSBPL7, DOCK2, TOM1L2, RASSF2, RGS12, NHLH2, DMRT1, DOK6, KATNAL2, ATG2B, ABCA7, ATP6V1C2, NEK10, PTGS1, SH3RF1, TJP1, CRTAM, CR1, TMEM51, SLC2A3, RIMBP2, SLC24A3, SELENOW, ARHGAP24, FHOD3, ZBTB38, DLD, FCRL3, CD33, SMARCB1, HDC, ALK, CD96, ASAP1, ENTREP2, CFAP61, BBS9, FAM220A, TSPAN5, LRSAM1, CPNE4, CDCA7L, SLC33A1, PSD3, CBLB, SBF1, IL6R, NTM, TAAR8, FERMT2, COLEC12, FRMD3, NFIX, CD2AP, RPS6KA2, MSL2, PRKCB, EFEMP1, UBE3C, CNTNAP2, CYBRD1, PTPRD, CCDC91, MS4A6A, CAMK1D, ST8SIA1, CER1, SLC24A4, FLT4, COL4A1, SEMA4D, DIAPH3, KIAA1217, ARHGEF10, TNS3, USP43, UTRN, GYG1, BIN1, CLU, NELL1, KCNK1, BZW2, MUCL1, ADAM10, PTPRG, SETX, STK38L, CHRNA9, EIF2AK4, CYRIA, OPALIN, ZNF385B, OSTN, TMEM94, BCAM, SUCO, SLC15A5, FAM120B, CORO2A, EBF3, ZNF415, DLGAP1, CD36, TMEM143, KIAA0825, DBI, CDC45, INHBB, FHIT, CCDC33, SLC66A2, GLIS3, MAT2B, EPB41L4A, RUNX1, FARP2, KIRREL3, MCF2L, CHCHD2, HAVCR1, TENM3, ZCCHC7, ACE, NRXN1, SSX2IP, CHMP7, STXBP3, TOM1L1, MACROD2, AMIGO2, RMI2, COL24A1, NHSL1, MAP2, PPFIBP2, MAPK9, PRKN, ITGBL1, ANO6, CASS4, CHRM3, HBEGF, TRAPPC12, SGK1, ASCC1, THSD7B, CC2D2A, CCDC171, COL4A3, APOL3, IRGC, TMEM132D, BEND6, SPATC1, GTF2F1, MX2, ZNF300, SORL1, PRKD3, RGS7, SHISAL2A, CDH4, LIG4, CHST11, EGR2, GFRA2, TLL1, NFIB, PTPRZ1, SLC35F3, DAW1, SLC1A7, PID1, HOPX, STRBP, ERC2, CSMD1, ANXA3, ABCG2, AADAT, SEMA5A, DSCAML1, JARID2, PRDM10, PLG, TMEM178A, RFX3, PMFBP1

Column: ALZ-20-5973-s004.xlsx-Table_S5_VaD-Cross-Ancestry-Unnamed_1
Genes (61): PRKCH, FBLN1, BRD1, CRBN, GALNT13, SCCPDH, NALF1, REG1A, CGREF1, CHRM3, PLPPR1, KCNC2, TAFA1, ACACB, RBMS2, ZBTB7C, RYK, SPRY2, OSBPL9, TMEM229B, DNAJA4, FAM117B, FYB1, CMTM7, CDH6, SMIM12, PLCL1, XYLT1, RPS6KA2, CHN2, CSGALNACT1, STC1, KCNK5, MGMT, HS6ST3, ABLIM2, HPS6, PSD2, NXPH1, DTNBP1, SLC35F2, THSD7B, TRIM29, ME1, TOMM40, SLC4A4, MACROD2, SPINK5, SLC6A11, MAN1A1, TNK1, BRINP2, SEMA3E, SORCS2, DNAH8, PAPLN, GABBR1, ITSN2, ITPR1, NAV2, DOCK6

Column: ALZ-20-5973-s004.xlsx-Table_S7_GWAS-PW-Unnamed_9
Genes (13): PRDM6, FERMT2, CD2AP, PRPF8, CLU, APOE, SLC24A4, CR1, PILRB, APOC1, ACE, MS4A6A, ABCA7

Column: ALZ-20-5973-s004.xlsx-Table_S13_CC-GWAS_ACD-Strok-Unnamed_14
Genes (9): PTK2B, SREBF1, TOM1L2, CUX2, RAI1, MS4A4A, PDE8A, GOSR2, GID4

Column: ALZ-20-5973-s004.xlsx-Table_S14_TWAS_results-Unnamed_3
Genes (19): SRGAP2C, IDH3B, MNMIP1, MAN1B1, ZNF91, ZFP69, ACE, PDCD2, CLU, AP4M1, CR1, MS4A6A, GEMIN7, APOC4, TOMM40, ZNF296, PIKFYVE, BIN1, ARSA

Column: ALZ-20-5973-s004.xlsx-Table_S15_Pathways_ACD-Unnamed_7
Genes (26): ACE, AHCYL2, SLC8A3, CD2AP, ADAMTS1, HBEGF, MGMT, PTPRD, NCK2, INPP5D, PDE9A, ANK3, GABRB2, CD86, RHPN1, ABCA1, CR1, CRHR1, SREBF1, CDH18, APH1B, ADAM10, GNA12, RBFOX1, CLU, SEMA4D
